Gene lists read by software from the paper's tables and supplementary files (Rummagene). Names were converted to human gene symbols, whatever the organism studied; row order is not kept.

Genes (11): ACTR10, CDX2, FTO, G3BP1, MSH3, OGT, PARVA, PDP1, PIK3CA, QRICH1, RAE1
Column: DM2022-8270305.nxml--Gene
Caption: neoantigen. We list the mutated antigens that were found or studied in CRC in **Table 1**  List of mutated antigens that were found or studied in CRCOGTTGFβRIIBaxMSH3CDX2FTOCaspase 5KRASPIK3CAPARVAG3BP1ACTR10RAE1PDP1QRICH1

Paper: PMC8863477
